Paper: PMC4560434
Gene lists read by software from the paper's tables and supplementary files (Rummagene). Names were converted to human gene symbols, whatever the organism studied; row order is not kept.

Column: pone.0137367.s007.xlsx-Sheet1-Gene_Name
Caption: expressed in the liver of CAST and BL6, seven have detectable gene expression divergence (**S3 Table**)  Table of known regulators of splicing assessed for differential expression in mouse liver.(XLSX)  Click here for additional data file
Genes (67): CELF1, CELF2, DAZAP1, ELAVL1, ELAVL2, ELAVL3, ELAVL4, ESRP1, ESRP2, FMR1, FUS, HNRNPA0, HNRNPA1, HNRNPA2B1, HNRNPA3, HNRNPC, HNRNPD, HNRNPDL, HNRNPF, HNRNPH1, HNRNPH2, HNRNPH3, HNRNPK, HNRNPL, HNRNPLL, HNRNPM, HNRNPU, KHDRBS1, KHDRBS2, KHDRBS3, KHSRP, MBNL1, NOVA1, NOVA2, PCBP1, PCBP2, PTBP1, PTBP2, QKI, RBFOX1, RBFOX2, RBM25, RBM4, RBM5, RBMX, SF1, SF3B1, SFPQ, SRRM1, SRSF1, SRSF10, SRSF11, SRSF2, SRSF3, SRSF4, SRSF5, SRSF6, SRSF7, SRSF9, SYNCRIP, TARDBP, TIA1, TIAL1, TRA2A, TRA2B, YBX1, ZRANB2
